Source: Rummagene, which extracts columns of genes from supplementary tables. Genes are given as human symbols even where the study used another organism, and not in the table's order.

Genes (1035): USP7, SH2D3C, STX7, MT-ND4, SNX4, MIEN1, MYO1G, EMC6, HES4, CRTC3, IFIT3, NSL1, SECISBP2L, CHML, LDLR, TMEM129, TMSB10, RGS10, TSLIG1, ITGAE, CMPK2, LONP2, SNX17, KPNA1, TIMP2, SLAMF7, SAP30BP, TMEM187, GBP2, SYNRG, PCNX1, OCIAD1, MT-CO2, TRIB1, MEAF6, RPS18, ZFAT, PTCRA, TGFBI, SERPINA1, C1QA, CCDC186, TXNIP, PRR13, RNF114, IDS, OS9, IFIH1, SAMD9, LDLRAD4, SLC12A2, PPM1J, ZMIZ1, ARHGAP31, ELOVL5, DRD4, NPC1, TNFRSF14, ANKRA2, STX2, CEBPB, COXFA4L3, GPR180, CINP, CXCL8, NQO2, OAS1, ZNF428, H1-0, BRCA2, TMED9, ESD, TMEM208, HNRNPM, RANBP1, ATP6V1A, SLIRP, PTPN22, APBB1IP, SRPK2, SRD5A1, IKZF1, TMEM109, PPP3CA, PLEKHD1, PSMA4, NFKB2, AKAP13, GALNT3, FNBP1, PIK3CD, MTRR, DMD, FAM13A, IFI16, SKAP2, AP3M1, ALAS1, SLFN5, LEPROTL1, RPL3, NUP214, SLC2A3, SLC2A4RG, PEA15, LGMN, C1orf21, ARAP2, MORC3, NINJ1, ARMH1, NUDT21, PPP1R15A, DTX2, MX2, FABP5, ARF3, RNASET2, CTBP2, RGS19, DNAJB11, CKS1B, POLB, WDR43, CCNL1, DYNLT1, SYAP1, GPR137B, PSMA1, ATP6V1F, RNF145, SKIL, CHD1, PTGER4, PLAC8, RALA, RPL4, WASHC4, ENDOD1, MOB1A, TMCO1, EVI2B, TIMM13, TFRC, VAMP2, SGF29, COTL1, SORL1, CYCS, TUBA1B, USP22, PPIF, SMCHD1, SELPLG, TRMU, KLF4, ARPC1B, PSMB5, INPP5D, TLR7, LAMTOR3, GRAMD1B, OPTN, VPS26B, LILRB4, NCF4, KIF5B, TGFB1, PPP1R15B, MAP4, MYO9B, HNRNPA2B1, MZB1, SMAD3, GCNT2, UNC45A, CYBA, RAP1GAP2, LSM8, HINT1, SEC16A, SRP14, GPN3, TAMALIN, RPL22L1, GMFG, FCGRT, PLXNA4, VMP1, IRF4, ALG3, BLNK, FADD, GPR65, TRIM22, P2RX2, COQ8A, SBDS, RASAL3, FAS, OXA1L, ANXA7, JCHAIN, KCTD5, FEZ2, DNAJB9, MYB, HECTD4, TM2D1, CLIP1, RUFY4, MICU2, TOB1, EEF1G, PACSIN1, VPS37B, HLA-DQA1, TMEM242, TOGARAM1, JPT1, PTP4A1, PTPRE, TMEM147, USP8, TSC22D3, RPL13, NOP10, MBTD1, TPTEP2-CSNK1E, SPG7, LY9, MAP3K2, TRIM14, MILR1, GPAA1, S100A4, ACTG1, RTN4, FBXO22, TRIM56, SH2B3, NDUFB1, DSG2, PELI1, IL10RA, NR4A3, CMIP, PSMB8, UBE2A, TTC24, RBL2, ICAM3, SCLT1, RSRP1, SELL, IDH3A, TRIM28, CSTB, TBC1D13, CORO1B, NIBAN3, INPP5F, MAP2K6, RELB, SOAT1, MRPS18B, SHTN1, RPL13A, ERGIC3, CGAS, BACC1, MAN1A1, JUND, DUSP6, STAP1, MFNG, PARP14, EIF5, SRP9, VCF1, CDK5R1, COPS2, CNBP, SMPD3, CNN2, SNX20, ICAM1, SAT1, RPS4Y1, SLC25A6, SYK, IFITM3, LDHA, TSTD2, BST2, IGFBP4, PARP10, DDOST, MCM3AP, ZFAND5, EIF2AK2, PNOC, KLF6, LAMP3, TUBA1A, PPCDC, PRMT7, RIPOR2, IFI27L1, RPAP2, SELENOK, MT2A, RABIF, SRGN, HOXB4, ZDHHC18, YTHDC1, PRKRA, CCNI, NOP58, DCK, MYADM, PRMT1, RNF144B, RPL27, CFLAR, OXR1, LRRC26, ACTR10, CCR7, CCL8, NPC2, DDX3X, DDX60L, CCL3L1, UBA1, TOX4, RBM17, CYBB, XPNPEP1, CYTH2, GNA12, KRT10, TCP1, ITPR2, TRANK1, MRPS18C, INTS12, TLK1, RAC2, TXNL1, FLNB, G3BP2, CD4, GAPDH, SERF2, CASP10, TENT4A, MT-CO1, POLDIP3, FCHSD2, PALM2AKAP2, IER5, DDX21, DHX58, SLC7A5, NIBAN1, NUDCD1, MIS18BP1, HSPD1, MT-ND2, UVRAG, COBLL1, PDAP1, SUSD1, INTS9, SHD, STAT4, EDEM1, GOLGB1, ZFP36L2, SCAMP2, BIN2, UBL7, IER2, PPID, BROX, HLA-DQB1, ARHGAP17, ENSA, GNAQ, LAMP2, ZNF10, RPL39, IGSF6, ARHGAP15, CD164, UBE2L3, TAOK1, EIF3D, PSMB10, CLIC3, MARCKSL1, EIF1, HINT2, S100A11, PCMTD1, FBP1, MYO1E, LIME1, SPCS1, VIM, AP1M1, NCF1, SLC39A4, FERMT3, SHFL, WARS1, OTUD5, FLAD1, NPIPB4, RHEX, TM9SF3, TNFAIP3, SP110, NREP, HSPA1A, NECTIN2, MGST2, RBBP7, EEF1A1, S100A8, MYD88, FTH1, ITCH, SLC35F3, M6PR, ATG4C, CDC14A, MT-ND5, REX1BD, LARP4B, HSH2D, SLC41A2, GAPT, HSPH1, RBMX, H4C3, HCST, SEMA7A, SDCBP, DDX6, QDPR, HNRNPH1, ENPP4, SUMO3, NBPF14, DNAJC8, DERL3, IL4I1, TBC1D10A, GET4, KDM6B, BHLHE40, RIGI, BCL2L11, HSPE1, CST3, RERE, PAXX, PPHLN1, ISCA1, MRPS6, CDKN2D, AFF1, IFIT1, ATP5PF, HSD17B7, CCDC57, PAFAH1B1, PTPRS, MPPE1, ECE1, CPNE3, DNPEP, KPNA2, ZNF800, IFNGR2, H1-2, MS4A4A, EIF4EBP3, RSL24D1, GPR183, TPI1, KCTD20, KRT5, ZFP36L1, SCRN2, MGAT1, RPL37A, INPP5B, TMEM106A, DNAJB14, SCAMP5, DUSP5, ARIH1, TOMM22, TMEM50A, CSRNP1, S100A10, TPM4, RAB21, TMEM175, NFKBIZ, SLC7A6OS, HMGN2, NEXN, TRMT112, ANXA2, SMC6, CD36, RHOG, SP140, EIF4B, CCDC88A, HELB, SEC61A2, RFLNB, EPN1, ARL6IP1, B4GALT5, LAMP5, ZNF280D, ACAP1, LTB, DDX18, CERS6, RNASE6, PDCD6IP, ST6GALNAC4, LIMS1, DBI, NDUFA9, LGALS1, MRPL14, CYRIA, LAMTOR1, CLEC4C, AHCY, AASDHPPT, BACH1, PCF11, GLUD1, EIF1AY, ARHGAP25, CCDC112, FCRLA, JUNB, SLC25A3, RGS2, CD83, PRKAG1, RBM39, ORC4, SOCS1, UBXN2A, SYNCRIP, SRP68, CD38, NGLY1, ATRIP, HCLS1, RNF5, CUL4B, PHF21A, SWAP70, CCT2, GHITM, IER3, IRF7, TSPAN13, NFATC2IP, TSC22D4, DDX24, SSR3, HLA-E, PSMB9, ETFRF1, OFD1, PQBP1, PECAM1, CRYZ, HMGN1, MEX3C, MCOLN2, RAP2B, STAT1, NUDT5, PSIP1, ZMAT3, CDC42SE1, MORF4L1, MR1, DCPS, MEF2A, IGFLR1, RHOT2, ZNF331, RPL29, ATOSA, SERPINB1, DEFB1, CCDC88C, SOD2, HNRNPUL1, SGSM3, PSAP, CHST2, DUSP1, ARHGEF3, PLEKHA2, TASOR, BMF, IFI27, MT-CO3, SH3BGRL3, MKNK2, FIP1L1, CYB561A3, UBE2G2, ITGA4, NAMPT, PNN, WSB2, LSM2, EZR, PHACTR1, ATF3, LSM10, MPEG1, SNAPIN, MX1, USP9Y, CXCL10, IFITM2, TNFRSF17, BCL2A1, HNRNPDL, OPN3, LGALS8, LRRCC1, APP, IL1RN, PGD, NOP53, SLMAP, NAPSA, ZMYND8, PIM2, SPHK1, AP2S1, RPA3, DDX5, NFE2L2, IL21R, ZC3H15, SMIM5, GBP5, USP33, MT-ND3, HSP90B1, CRTAP, CHST12, PDE4B, MSL2, CMTM6, IFIT5, PTGIR, COX7B, ATP1B3, FMNL1, EIF4G2, FOSB, YWHAZ, SPI1, ACSBG1, SERP1, MCM7, NBPF10, DTNBP1, MNDA, CSNK1E, UQCRH, FTL, DGKZ, SERPINF1, SRSF9, HLA-C, C1QB, BTG2, PCBP1, ITM2C, ATIC, MS4A7, SELENOH, CTSH, SPSB3, SMG6, FXYD6, TASL, C4orf33, PPP1R14B, PSMA7, MSL1, GPSM3, PML, SMIM3, PRKAR2A, STAMBPL1, CCDC183, RPS20, SLC1A4, LAMP1, WDR48, CBX4, PMAIP1, IRF8, TNKS2, MAP3K8, RILPL2, PLEKHJ1, YPEL5, KLF3, RANBP2, IL3RA, DDX17, OGT, SLC38A2, PARVG, ERO1A, ADD3, CDKN1A, RUNX2, SH3KBP1, STK4, SZRD1, HSP90AA1, DCP2, LGALS3, CLEC2D, GNG5, CKLF, ATOX1, QKI, RESF1, IRF2BPL, SF1, NFKB1, CCDC50, HIVEP1, STARD3NL, FAM120A, MANBAL, CARD11, KTN1, EMP3, ERN1, TOMM70, ZER1, NOP2, RGCC, HEXIM1, GZMB, ARHGAP9, CCL4, PHEX, CTSD, SEC61B, NBPF19, HAPLN3, LUC7L2, VAMP5, RPL10A, HSP90AB1, RGS1, ERP29, CSNK1G3, MOB2, RRBP1, SLA2, EPSTI1, DENND1B, PPP1R12A, MTHFD2, ACSL1, CD40, DNAJC13, GNA15, JUN, CD69, N4BP2L1, RNF139, TNFSF10, MT-ND1, SNX18, SPOP, TRAF3IP3, CILK1, ITGB2, CAT, NR4A1, STRBP, PSME3IP1, MED13L, HSPA5, GPR157, PAF1, SPP1, CDC42SE2, LSM4, CXCR4, CRYBG3, ALG2, UBE2I, AREG, NAA20, DMXL1, MAPKAP1, VPS72, POLR2F, CST7, CD63, ZNF33B, EHD4, UBE2N, BTG1, PKM, ERBIN, LILRA4, TTC14, MGLL, CFAP298, AGO2, S100A9, GIGYF2, HOXB2, UBE2D1, ID2, TMED10, SLC31A2, SNRPA, UBL3, NAPA, CREM, LILRB1, AIMP1, PRDX1, ING4, CASC3, PLVAP, UTRN, CCL2, SOX4, RPS27L, TRA2B, FLNA, MT-CYB, CTC1, MRNIP, MT-ATP6, DCUN1D1, RPSA, CLK1, TRIM25, TYMP, ACLY, RPS26, BSDC1, CD44, ATP6V0B, DNM1L, SORT1, BIRC3, MITD1, MVP, NIN, MYBL2, CD55, CCL3, HLA-DRB5, TAF1B, TOR1AIP1, PI4K2B, MGAT4B, TGM1, FOS, EIF3F, CBFB, SNAPC4, GBP4, POMP, BTN3A2, CEP170, CD37, CTSL, RPS17, SKIC3, GGA2, USP4, GPATCH8, LIMD2, PRXL2C, ARID2, KLF10, TATDN3, CKS2, CYB5R1, SIDT1, ETHE1, C22orf39, TMOD3, SNRNP27, GLUL, UBC, RPL35, DDX52, TMIGD2, CEP290, GNA13, PLXNB2, PHYKPL, CRKL, BCCIP, IFI35, ACAA1, WASHC2A, TRAPPC4, REL, RBBP8, SDHB, LUC7L, PDXDC1, OSER1, ROCK1, BSPRY, PKD2, PRXL2A, CD68, THEMIS2, USP18, HLA-DQA2, RASSF5, STX11, SLC12A7, CASP3, PRKAG2, UBE2B, CDS2, EXOC4, HDLBP, GLRX, MARCKS, ATP5MK, OAS2, SAMD9L, MALT1, CALCRL, DCAF13, UBR4, RBM5, GLT8D1, MAN2B1, CHD6, AGPAT5, NFKBIB, SERPINB9, THOC7, ANXA1, ARHGAP27, AKT1S1, NKIRAS2, RCSD1, SQSTM1, ATP6V0A2, CLIC2, PLD4, TIMP1, NHLRC3, MT-ATP8, CCS, RAD23B, KGD4, COX7A2, SUGP2, TCL1A, EEF2, ACADM, IFIT2, NICOL1, BID, NKG7, TRPC4AP, TXN, TP53I13, CCL4L2, ARL8B, P2RX1, DDX3Y, PHF20L1, ADGRE5, UBE2J2, FGD2, RPS2, CDCA7L, USP16, GBP1, RAB11FIP1, EFHC1, UBXN6, RTP4, CD58, TNFSF13, TXNDC17, FUS, SP100, TBCA, SDR39U1, DENND5A, STT3A, PARP4, SEC61G, IFI30, NME8, DNASE1L3, ACSL4
Column: pnas.2018587118.sd01.xlsx-pDC_severe_vs_moderate-Unnamed_0

Genes (1014): RSAD2, IL10RA, LTB, HLA-DRB5, IER2, AKAP13, NUP107, MT-CO2, MALT1, PHC3, HINT2, BRCA2, RGS19, DDX21, TRIM14, GNG5, MOB2, DEFB1, STX11, PNOC, MSL2, HNRNPDL, SNX18, GPM6B, CD69, REL, FADD, KCTD5, CRKL, VAMP5, SELENOH, ERP29, ERG28, COX7B, EIF4B, TGIF2, IER5, MZB1, CYB5A, INPP5B, JUNB, TGFBI, CCDC69, SERP1, SH3BGRL3, HIBCH, LDLRAD4, ACTR10, AHCY, CEBPB, NUDT21, RERE, COPZ1, ZFAT, STAMBPL1, CDC42SE1, ARHGAP30, SUGP2, SLC41A2, NCF1, STAT4, HOXB4, GZMB, ATP6V1A, NCF4, TMEM50A, FCHSD2, SOAT1, MT-ND1, EIF5, IFIT5, SPP1, GNAQ, HMGN1, SBDS, SUMF2, ENPP4, QDPR, ANXA1, FNIP1, RAC2, MRNIP, PLEKHA2, LDHA, RNF144B, GNB2, CDC42SE2, RPL27, TUBA1B, NINJ1, DMXL1, TRIM25, MRPL42, MNDA, YY1AP1, SOD2, SMC6, SLIRP, FOS, PPM1J, NBPF14, N4BP2L2, CRIPT, IFITM3, DESI1, NQO2, KLF6, REXO2, NKG7, CTSH, XPNPEP1, LGALS3, C4orf33, NOP53, ISCA1, CHST12, MRPS18C, MAP3K11, NAMPT, SLC25A3, VCF1, UQCRH, FBLN7, RNASE6, RPL29, BACH1, CCL2, ATP6V0C, ZNF800, CALCRL, KDM6B, ARHGEF3, SRP68, CCL8, MARCKSL1, DOCK8, CLIC2, DENND5A, LSM4, TAMALIN, DCUN1D1, TXNL1, FCRLA, G3BP2, DUSP1, PRNP, YPEL5, SH2B3, S100A8, HMGN2, SKAP2, RBBP8, CD55, SLC39A4, ZER1, FLNB, SLMAP, GLUL, CUL4B, ATP5MK, TOB1, ATIC, TBCA, ECE1, MS4A7, DLG1, MORC3, DMD, ADGRE5, GHITM, BLNK, RABIF, GLUD1, PDAP1, H2BC21, ELOVL5, VIPR2, TMIGD2, TRIM22, MYBL2, CILK1, DDX5, SLC38A1, EMP3, IFNGR2, NDUFA9, ACO2, DBI, PDXDC1, ZNF33B, IRF8, IRF9, MRPS6, MTHFD2, SEC61B, IRF1, SMIM3, NGLY1, CYBB, APBB1IP, WARS1, LGMN, CSNK1G1, PTCRA, CYB5R3, USP18, MPPE1, TMCO1, CORO1B, EXOC4, CNBP, CTBP1, ZNF10, TSTD2, ARHGAP15, CAMTA1, TRAF3IP3, SNAPC4, PLXNA4, ACSBG1, SCPEP1, ITCH, ARIH1, H4C3, FMNL1, SGSM3, GBP4, B4GALT5, USP22, ARHGAP27, MTRR, S100A4, CD63, PSMA4, GRK2, SEC61G, AGPAT5, CHST2, CXCR4, HNRNPA2B1, DDX60L, POLK, DCK, M6PR, LITAF, SRPK2, PEA15, ID2, RNF145, RANBP2, RNF139, AKT1S1, CHML, BACC1, CNN2, GPR157, CDKN2D, CDK12, MS4A4A, EIF4G2, BCL11A, SEMA7A, MGAT1, TOMM22, KLF4, CCL3L1, YTHDC1, PLD4, SF1, CD68, TCP1, PRMT7, NIBAN1, RAD23B, MX1, ADD3, DDX17, TNFRSF17, PRMT2, RIPOR2, MCOLN2, DDX18, GALNT3, TRMT112, FAM120A, TRIB1, PRKAR2A, RRBP1, ANKRA2, RFLNB, IFI30, DRD4, ATOSA, ARPC1B, RPL39, RPL23A, PSMA1, CCL4L2, RIGI, RPS10, PSMB9, TPI1, H1-2, EPN1, RPS6, TRIM56, CCDC88C, RPL22L1, HAPLN3, DFFA, OGT, MYO1G, GAPDH, PCBP1, ITGA4, TGM1, STAT1, NHLRC3, CRYZ, DUSP6, ALAS1, LILRB1, CPSF3, TMED9, ACLY, JUN, HSPE1, PQBP1, CARD11, GET4, APOC1, CTSD, SRGN, IL1RN, ERGIC3, SUSD1, STAP1, SUB1, EIF1AY, FERMT3, RAP1GAP2, TARBP1, SELPLG, POLB, SP140, POLR2F, FOSB, DERL3, USP16, IGFLR1, NFE2L2, CD44, MT-ND4, SYNRG, NUBP1, BST2, RESF1, EFHC1, MIF, VMP1, HNRNPH1, NPC2, CYB561D2, EIF1, RGS10, TEFM, DDX24, IFI27L1, COG3, TTC24, PHYKPL, TMSB10, CST3, TMEM128, SPI1, ZEB2, PIM2, CCDC186, TGFB1, RPL3, HES4, NOP10, TRIM28, RPS24, IDH3A, RTP4, SORL1, DHRSX, VPS26B, DSG2, H2BC12, DECR1, ALG3, COPS2, SYNGR2, KDM5A, LIMS1, ITM2C, SQSTM1, TSC22D3, POMP, HSH2D, PTGER4, CFAP298, GLS, TRANK1, RPS2, SIDT1, PACSIN1, LEPROTL1, TIMP1, LIME1, RHEX, MAP2K6, RPS4Y1, SCLT1, EGLN3, CCT2, CAT, IFIT2, NECTIN2, MCM3AP, SOX4, LGALS8, GNA15, LAMP1, CKS2, PLVAP, GIGYF2, SAT1, GLT8D1, CREBZF, SNX4, TMED10, TTC14, CFLAR, DICER1, H1-10, MANBAL, CD83, CBX4, HINT1, PAFAH1B1, PARVG, RILPL2, HNRNPM, SSR3, SEC61A2, NUDCD1, PPIF, DNAJC7, MOB1A, N4BP2L1, INTS12, CD164, CBFB, MT-ATP8, CCDC88A, TFEC, SORT1, ATP1B3, PRXL2A, CYTH2, NOP2, RPL10A, SRP14, NFATC2IP, PSMA7, GGA2, ARAP2, MGST2, LRRCC1, MYB, GPATCH8, NDUFB1, PGD, HLA-DQB1, SCAMP5, ACSL1, CD58, POLR2I, STX2, VIM, SPHK1, TXN, TFRC, HELB, ERO1A, MIS18BP1, ACSL4, TNFAIP3, ATRIP, HLA-C, KCTD20, GPR137B, MAD1L1, PMAIP1, COBLL1, EMC6, PTPN22, CEP290, CHD1, MAP3K2, SLC12A2, NREP, ENSA, POLDIP3, ARPC4, TNFRSF14, UBXN6, TNFSF13, ARMH1, TOX4, IFIT1, MT-ND4L, CRYBG3, PARP14, FBXW5, VAMP8, NBPF19, KGD4, BMF, STT3A, TOR1AIP1, NIN, ESD, DCP2, SERF2, CGAS, ERN1, RPA3, FTL, POLR1D, ZNF394, DDX52, KLF3, ALG2, MEF2A, HSP90AB1, SNRPA, MAPKAP1, NIBAN3, RPL35, RPS18, RPL13, RSRP1, PPA1, DNAJC13, MYADM, TPM4, TUBA1A, FAM111A, ARF3, SPOP, NAA20, STX7, MICU2, HSPH1, RPS26, TMEM242, MAN2B1, GPR65, NFKB2, MGLL, EZR, SELL, GNA12, AGO2, MT2A, SDR39U1, BTG2, VPS72, EPSTI1, SKIC3, PRKRA, DDX6, BCL2L11, RUNX2, ORC4, MBD5, RPL4, HMGXB3, OXA1L, OXR1, IKZF1, BSPRY, PELI1, IDS, SH2D3C, JPT1, NPC1, CXCL10, AHR, OAS1, NBPF10, DHX58, YIPF3, MED13L, NSL1, GBP1, PNN, CYRIA, CCL4, CD40, CYB561A3, SRP9, SLC7A6OS, GCHFR, NFKBIZ, ZFP36L1, HSPA1A, NCSTN, SETD5, HECTD4, CD36, BIRC3, TENT4A, PPP1R12A, RPSA, HOXB2, DNAJC8, C1orf21, PPP1R14B, TOGARAM1, TNFSF10, CCS, RPS13, LSM10, CSTB, IRF7, SLAMF7, MORF4L1, BSDC1, MYO1E, MSL1, LAMP3, SHD, CCDC50, RUFY4, CSRNP1, KTN1, UBE2J2, SRSF9, SERPINF1, GAPT, PTP4A1, CBFA2T3, H1-0, CSNK1G3, KPNA2, TPTEP2-CSNK1E, HNRNPA0, MEAF6, IFITM2, NAPSA, RPL13A, EIF3J, TMEM109, SPCS1, MT-CO1, CMIP, AP2S1, TMEM147, FAM204A, PHACTR1, POLRMT, SWAP70, REX1BD, NME8, BET1, SERPINB9, RBMX, ATF3, MARCKS, RHOG, BCCIP, MAN1A1, PHEX, LAMTOR1, NBPF20, PPID, EDEM1, ACCS, SNAPIN, MCM7, BIN2, PSME3IP1, USP33, P2RX1, DNAJB9, ARHGAP9, SLFN5, HLA-DQA1, LUC7L, RAB11FIP1, MANF, ATP5PF, ODF2L, CCDC183, NKIRAS2, FIP1L1, PML, CREM, GBP2, ZDHHC21, ATP6V1F, AIMP1, PTPRS, MEX3C, RAB6A, NR4A1, MT-CYB, KPNA1, POP5, SYK, JCHAIN, SERPINB1, CCR7, SPAG9, BHLHE40, CST7, JMJD1C, GLRX, LY9, SDCBP, HIVEP1, ING4, PPP3CA, DYNLT1, RHOA, ZFP36L2, HNRNPUL1, RSL24D1, MVP, CIRBP, SIRAL2, ZDHHC18, TAP1, LUC7L3, CYCS, ETFRF1, RGS2, COTL1, RPS27L, RCSD1, IFI27, CHMP3, PRDX1, CMTM6, SMCHD1, ETHE1, PCMTD1, CLIC3, THOC7, MT-ND3, S100A11, PPWD1, LRBA, P4HA1, AREG, MAP3K8, NICOL1, ITGB2, PSMB8, RPS20, PSD4, NFKB1, FAM13A, CLEC2D, DTX2, TBC1D13, ARL8B, ERBIN, CTSL, HCLS1, FCGRT, SMAD2, PARP10, CCDC57, NDUFS3, LACTB, HLA-DQA2, AP1M1, GRAMD1B, IRF4, IL4I1, IER3, YWHAZ, LIMD2, SRD5A1, CTC1, INPP5D, SH3KBP1, CXCL8, TLR7, IFIT3, PPHLN1, CLEC4C, FBXO22, PYCARD, TRMU, PKM, FXR1, CDCA7L, PLAC8, SPG7, CCL3, GCNT2, EHD4, PPP1R15B, RBM17, RPAP2, RPL37A, SMPD3, ITPR2, IL3RA, KPNB1, ATOX1, MPEG1, PLEKHJ1, SLA2, SIPA1L1, ACAA1, TSPAN13, SLC30A6, OTUD5, TSC22D4, MFNG, TIMM13, CDS2, PRXL2C, ARID2, RANBP1, AP3M1, DNASE1L3, USP4, SLC12A7, GPSM3, ZNF428, ACAP1, RGCC, SYNCRIP, DDX3X, SNX17, RALA, TYMP, RNF115, SLC7A5, GPN3, CCDC112, UBE2Q2, LRRC26, BTG1, AFF1, WDR48, GPAA1, EEF2, UBE2B, IGFBP4, SLC35E2B, S100A10, GMFG, UBE2D1, FLT3, NUP214, UBE2E3, CRTC3, COXFA4L3, IFI35, CCNI, CDKN1A, MILR1, NOP58, ACTG1, SCRN2, TAOK1, SPSB3, RELB, STX16, TASL, RASAL3, DCAF13, TMEM168, RNF114, WDR43, MT-ND2, NUFIP2, TAF9, CASP10, GBP5, PSAP, ZNF331, HSP90B1, NR4A3, FTH1, UBC, CALM2, ZMIZ1, LARP4B, CINP, KIAA1143, LSM8, PIK3CD, WSB2, CCDC85B, DUSP5, ZNF506, HSPD1, HMGB2, SUMO3, NSD1, MR1, CASP3, IL21R, TRPC4AP, PPP1R15A, TOMM70, MRPS18B, SHTN1, FEZ2, THEMIS2, KLF10, GPR183, OS9, NUP210, HEXIM1, BCL2A1, TASOR, RAP2B, PAXX, TSLIG1, TRA2B, ANGEL2, NUDT5, HSPA5, ZNF431, SNX20, DIP2A, UBE2F, DNAJB11, PPIL4, APOE, LILRB4, TMEM208, SGF29, VPS37B, PSIP1, FUS, AASDHPPT, UPF2, SLC38A2, CNOT4, EIF4EBP3, LUC7L2, SAMD9, PDE7A, USP9Y, LDLR, MIEN1, NDUFB7, DDOST, PDE4B, PDCD6IP, CHD6, NPIPB4, RNF5, DCPS, UBE2N, TAF1B, MYD88, PPP1CC, DDX54, JUND, MT-ND5, ZC3H15, FNBP1, LAMTOR3, TXNIP, FABP5, HDLBP, OFD1, OPTN, SCAF11, SMIM5, MED7, LAMP5, UBR4, CD38, IGSF6, PHF20L1, MKNK2, CKLF, ZMAT3, RBBP7, SYAP1, UTRN, CYBA, CASC3, FGD2, ERCC1, EIF3F, IFI16, CD4, DDX3Y, SLC2A3, RNASET2, PLXNB2, APP, CMPK2, OCIAD1, FAS, CEP170, CDC14A, ZFAND5
Column: pnas.2018587118.sd01.xlsx-pDC_severe_vs_the_rest-Unnamed_0

Genes (1860): ORMDL2, TPRKB, NDUFS4, ASAH1, PLAUR, HMGN3, HMGB2, SUPT6H, TAPBP, HLA-DOA, OVCA2, CAND1, CNOT10, ACIN1, ANGEL2, CIMAP1B, CSTA, LTAP1, HSBP1, NSMCE1, SEC61B, C15orf40, HNRNPH1, HSD17B10, IFI27, APLP2, ZC3HAV1, CD69, SNX6, TAX1BP3, WDFY1, NFKBIA, CALM2, HSH2D, GSK3B, HOXB2, DNAJA1, PNKD, CRTC2, ATP1B1, ABRACL, VAMP5, RPS10, EEA1, OXR1, CAP1, EEF1D, RPS8, MRPL3, KPNA4, TMEM167B, VDAC1, FABP5, SYF2, UFD1, CSF2RB, GPD1, MS4A7, FUOM, MRPS12, PDCD4, RHOF, CD48, LIMD2, DCTN5, RPSA, NDUFA2, MT-ND4, GLUD1, CEBPD, REPS1, COX6C, MRPL53, NFKBIZ, ENPP2, PTPN6, RPL23, CD38, COX14, LZIC, CXCL9, KLF4, VPS13C, ZNF814, MRPL33, SDHA, ZDHHC17, BCL2L1, CPNE8, ETV3, ITGAE, ARID1B, RPL9, CREBRF, FIG4, DPH3, CCNT2, FAM177A1, NPTN, PWP1, MRPL48, OGA, UGCG, OSER1, RHOB, IRF9, TMEM107, RNF126, ARL4C, TRAPPC11, CBX3, REEP5, CMTM6, ZRSR2, RPL17, CHP1, ZBTB24, MT-ND3, SMIM26, SRSF11, RPL34, CLIC2, BAZ2B, BRMS1, CUL1, RSRC2, COX16, TAOK1, RBM17, VPS16, DNAJC15, CYP51A1, ZFP36L1, BMPR2, DNTTIP1, GPR65, GNG10, SAMD9, CYB561A3, ARHGEF2, SLC25A24, CLDND1, PPID, PCBP1, CD53, SYAP1, SLC46A3, EMD, PRH1, IL16, TMBIM1, MED31, LRRFIP1, NAAA, RPL26, RPL35, FNTA, POLR2I, L2HGDH, HLA-DPA1, ATP5PF, RBM6, TNFSF8, KDM6B, EHD4, PRRC2A, NME2, OSBP, LPAR6, CTNNA1, ACAA1, PAPOLA, DOCK8, EMILIN2, TANK, RPL30, RNH1, ATP5ME, FN1, TXNL1, IMMT, DEDD, DNAJC7, HSP90AB1, JUNB, MICU2, WASHC2A, CD52, LRP10, RETN, PTP4A2, DNAJC19, LLPH, ATP5PB, CIRSR, CALR, DDAH2, H4C3, IDS, SLC41A2, CALM1, CCDC66, TGS1, SSR2, ARHGEF1, DCP2, NIPA2, EEF2, ELF1, CTSD, NASP, PLAAT3, ATP6V1H, SHISA5, CMSS1, TRPS1, UBC, ERGIC3, TSG101, PLEKHJ1, CD2AP, HLA-DMB, EVL, DENND1B, SRRT, CAMK2D, PPP2CA, KRCC1, PRR14, RIPK2, STOML2, AGK, ATP6V1F, DDT, PNRC1, UBE2B, MAPRE2, MRPL22, SAFB2, ARHGAP27, CHCHD3, GNAI3, PFDN4, OTULINL, NAPA, DCXR, CALCRL, AKIRIN2, MDM4, ATOX1, ZC3H7A, TNFSF13B, TRA2B, LGALS3BP, SH2B3, MIA3, IFI44, SMIM10L1, SFPQ, IARS2, RNASEH2C, COMMD3, CDKN1A, BIK, PRPF38B, MSRB1, SNAP23, TSTD1, TSPO, RBIS, SNX9, GCA, PSAP, RUNX3, DYNC1H1, ACSL1, OAZ1, LAMP3, ATP6V0A2, MOCS2, ITPKB, NEDD8, CLEC9A, CLSTN1, RNF114, PRR13, SEC11A, IRF2, TXN, REC8, CNN2, APOBEC3G, EVI2B, SCD, YWHAH, TXN2, USP9Y, MGAT1, RPL4, ATP6V0E1, SLC30A9, EIF4G2, RPL27A, ANPEP, IFNGR2, C9orf85, TUBB6, COX7C, KCTD14, ITPRIP, OAS2, RPL12, FMNL1, STX11, C12orf76, RAB29, MED12, NAP1L1, HMGCS1, CSNK1D, SNAPIN, ANKRD40, TINF2, COXFA4L3, MT-ND1, STK38L, UBE2R2, STMP1, ZMIZ2, GCH1, PHF3, KIF16B, RPL21, NFKB2, CCNH, MCOLN2, ATP6AP1, SEC14L1, SF3B6, GPALPP1, MAP2K6, MYL12B, RPS29, HSDL2, ALDOA, ITPRIPL2, CD58, PPP2R1A, LMBR1L, C16orf54, SNX10, ZNF22, ESYT1, RCBTB1, ZUP1, RCC1L, ANKZF1, ZCCHC9, TFG, GADD45A, OAS1, BCL2L14, RPS4X, IL21R, TMEM147, IRF8, UBFD1, IER2, EFR3A, IFITM3, ARMCX6, MBP, MT-CO2, WASL, ARIH2, UQCC5, ISG15, DDX5, RAB11FIP1, CASP3, SLC25A37, ASAP1, DDX60L, LAPTM5, RNF10, TCF4, C1QC, ATP1B3, CD55, ATL3, NOP53, TIMM9, NDUFA13, PMM1, ZNF267, BTLA, UQCRH, LGMN, RNF181, TRMT112, FBXW5, ACTB, SLC25A39, PHF11, DDIT4, NEMF, SAP18, TRAFD1, ARHGAP45, RSF1, SUMF2, DAZAP1, VPS26C, CFDP1, FCGR3A, DDX46, ATP5IF1, SLC43A2, XRN2, ERP29, NXF1, SNX13, PHACTR1, CEP350, FOXN3, ITM2B, MZT2B, GADD45GIP1, BCAT2, TIGAR, NDRG2, PURA, CEBPZ, MS4A6A, THRAP3, DBNL, NRAS, GAS6, TUBA1C, HSF1, PRKCSH, PSME2, BICD2, ZFY, DCAF15, C1QA, BCL10, SARAF, NABP1, HNRNPH3, RPS23, ANAPC15, KIDINS220, ATG12, PITPNB, SRSF10, STAT6, CHST11, VKORC1, PMAIP1, ADD3, NECTIN2, TGFBI, AIF1, PPP2R3C, CNOT4, ELOC, SRP9, RPL37A, PUM2, ATP5MK, F8A1, CRIP1, OGFRL1, MED21, SEC61G, COX6A1, YBX1, SUSD3, SLC25A4, PNPLA2, SNX8, PRP4K, HP1BP3, PRDX3, DUSP18, CAMTA1, IER3, KLF2, MIDN, SLC11A1, MYOF, MYO9B, QTGAL, CGGBP1, DNAJC13, SRSF5, WARS1, AMFR, RPL36, ABHD14B, MT-ND5, ARL5A, SMIM29, GID8, HK1, TIMMDC1, SNRPF, U2SURP, HNRNPLL, SAMD9L, KHSRP, C8orf33, GTPBP1, TGOLN2, PSMD11, DYSF, HNMT, TSPAN13, PTPN18, PDIA6, CEBPB, SLC25A28, RUBCN, RAB32, DUSP2, LIMA1, PARP9, DBNDD2, ZMIZ1, PNISR, OGFR, MT-ND4L, PIKFYVE, EIF4G3, PNN, NCF1, PELI1, SNX22, TARS1, S100A8, TNF, DIMT1, RANBP1, RRM2B, MVP, ATP5MF, SLCO5A1, STX10, BACC1, YWHAQ, TYMP, PSMA3, UBA1, LPXN, PPHLN1, DENND5A, RBMX, CCDC32, RBFA, RRP7A, UBE2L6, IGF2R, CHD6, MRPL21, SLC25A29, ARHGEF3, UBE2K, STXBP3, FAM135A, PPP2R5A, PNRC2, PHLDA2, CD44, CREBBP, TMEM273, FOS, H2AZ1, PTCD3, CTSS, TAB2, CSDE1, TRIM28, RBM3, HLA-DQA1, TMED5, CTNNB1, CREM, MRPL14, DYNLL1, PPP1R14B, SERPINA1, TUT4, PPP1R15A, HES4, MRPL42, LASP1, OXSR1, SOD2, ZCCHC10, ZNF638, PPP1R2, GPAT4, CTSZ, TADA3, ADPRS, MLEC, KCTD12, ACADVL, H2AC6, RABGAP1L, SMAD7, FTL, FRYL, ADNP, MRPS24, RAB11B, RPS6KC1, ELMOD3, TPMT, H3-3B, GCHFR, NT5C3A, DARS1, POLR2E, TUBB, BST2, ATP5F1C, YAF2, ZNF592, PSMB10, CISD2, ARF5, SEMA4A, ILK, ZYX, SPINT2, DIPK2A, DHX58, NLRC5, IFITM2, RPL41, POLR2L, MYCBP2, GPER1, CCL18, DDX59, MCL1, AGO3, RSU1, YPEL5, PPP6R3, NFE2L2, SERPINF2, COX5A, PSMG2, HAPLN3, IGBP1, GRINA, SLIRP, MEMO1, PTPRC, NDUFA12, UBA6, APMAP, IFI30, TRIM38, TOMM34, SLC12A7, C8orf82, BCL2L13, SLCO2B1, MCEMP1, TRIM25, RAPGEF1, PPM1K, CD164, EMG1, SNX2, PUM1, SRP19, PARP14, PHPT1, PECAM1, TMEM120B, SPCS3, UBA52, SAT1, SMARCA5, TNNI2, MARCKS, PPIL3, AHNAK, EIF4EBP1, RELB, CHLSN, CCNB1IP1, S100A10, RPS11, TOMM7, REX1BD, MT-ND2, NDUFAB1, NPIPB5, PTOV1, CCL8, JPT1, WDFY4, SRGN, KRAS, COTL1, KDM2A, CEP57, ST3GAL1, ADAM17, RPL36A, TAP1, FCHSD2, TEX30, ACTR2, CAMKK2, RNF138, NUDCD1, NDUFB1, PRKDC, SLAMF7, BCL11A, C3orf38, PTRHD1, TMC8, ANKRD39, FUCA1, LY6E, TSC22D3, HCFC1, RASSF5, FLOT1, ANKRD11, ATF5, SHFL, CMC2, BZW1, FGL2, NME4, RPS25, UBE2I, RPL13, ANAPC11, LRCH4, NHLRC3, MAT2B, NFKB1, C1orf56, IFIT3, UBE2L3, PSIP1, RPL24, XRN1, TVP23B, PLEKHM3, LAMTOR1, TMF1, PDE4B, LGALS3, MICAL1, RAB5A, SMU1, RPLP2, PSMB4, GPD2, S100A13, KLF6, MTCH2, STAT5A, MOSPD2, TMEM59, HDAC9, ZNF652, RPL29, PSMB2, LDLRAD4, ELL, BPTF, CDK2AP2, PARP10, TOMM5, CTSL, SERP1, LENG8, LIMD1, DYNLT1, ATP6V0D1, RNF7, AQP3, XAF1, RPL7, SHTN1, VSIG4, SCAMP2, GABARAP, GNB2, NOTCH2, TMC6, FABP4, C1QB, ARMC6, CSF2RA, COPS2, RASGRP3, NUCB1, NAGK, NSD3, CCND3, NUFIP2, MPHOSPH8, STXBP2, B4GALT1, WAS, CSNK1G2, LAS1L, TPM1, EVI2A, CCNI, VIM, HIGD2A, PTK2, G3BP2, HLA-E, RNF2, RNF123, WDR1, CTBS, TAF7, STX16, NUDT21, ZBTB1, AP2S1, SF3B4, KRR1, TWF2, STAT1, RPS14, ACSL4, LDHB, CPSF6, TP53RK, ANXA11, PDIA4, ZNRD2, SYS1, CDC73, S100A4, LAMTOR3, ARF4, SIDT1, ECH1, FLNB, MAN2B1, ATG3, CD59, SLC30A5, LAP3, FEZ2, RGS1, WASHC1, TTF2, NET1, CCDC6, KLF10, FBXO6, GCNT1, MYD88, MAD2L2, CYBC1, PFKL, BIRC3, APIP, ROMO1, APRT, METTL25B, PTBP3, MIMS2, PFKFB3, EIF1, RPS19, MT-ND6, IQGAP1, EEFSEC, RPS6, HSPA1A, BAZ1A, EIF4EBP2, GTF2B, IRF7, STT3A, PACS1, EIF5, KIAA0040, KARS1, ATG16L2, APP, IMP3, RIOK3, CFD, RPL18A, CXCL16, G3BP1, DTYMK, RPS9, GPR137B, HNRNPA2B1, MYH9, STAT2, KTN1, HNRNPU, ASF1A, CLEC2B, METTL5, NEU1, MEF2A, ALOX5AP, BCL2A1, SAMM50, TMEM256, SDS, IER3IP1, TNFAIP2, OLR1, RPL3, SKIC2, TOP1, PTMS, THBD, MAP3K2, HIF1A, GRN, THOC7, CBX6, LY96, CTDP1, SSR1, AIM2, CD63, NDUFB8, CWC22, STK17B, PML, CARM1, PSMA7, SLC9A7, CYP2S1, STT3B, TCEAL8, SEPHS2, ZMAT5, RAB5C, BLOC1S1, ECI1, PTGES3, HLA-DPB1, RSL24D1, MZT1, CNTRL, MECP2, CWC15, IFT20, NUPR1, PPP1R21, CD9, ECHDC1, RACK1, GORASP2, LST1, TRAPPC6A, UBE2E3, PFDN5, SLC7A11, LCMT1, GOLIM4, SEM1, PPIB, NUTF2, ATP6V1E1, GSPT2, LYN, MCOLN1, FCRL6, KDM5B, PSMA2, PSMB3, NBEAL1, SMAP1, AXL, CLIC4, COPS9, NPEPPS, PPP1R15B, H2BC12, APOE, KDM7A, MTHFD2, ELOVL1, ST8SIA4, PPP1R14A, ADAR, BCCIP, ZFP36, TUBA1A, S100B, RPS17, ATF4, PPP1R12A, MYL12A, SAT2, PRXL2C, TRIM22, ATP5MC3, SCLT1, RPL32, RHPN1, PAWR, HDDC2, ERP44, SHMT2, YWHAE, POLR2K, PLCG2, YWHAB, DNAJC10, DDX18, RDH14, CHRAC1, COPB2, FKBP2, H2AC20, CUL4A, SIPA1L3, ACTR3, CIRBP, RPS12, LRRK1, EIF3E, ROCK1, BAG1, MPG, TRIB1, RTCA, PPM1A, JOSD1, MCUB, SNRPE, ESYT2, NDUFC1, SRD5A1, ARHGAP9, CAPRIN1, NDUFB7, FDFT1, LACTB, RPL31, SH3TC1, PSMA6, MTIF3, RPL15, SSNA1, SDHD, SIVA1, SLC25A17, NDUFS5, FAM133B, TMEM101, THEMIS2, TSPAN4, MICOS10, AK6, RUFY1, TIPARP, ACAT1, NSA2, TMOD3, RPS2, SFT2D1, GOLGA2, FNIP2, STX12, ARL13B, PLXNB2, IARS1, RALA, HNRNPUL1, RAP2C, SGK3, FYRD1, HLA-DQB2, PSENEN, SUB1, OARD1, PLEKHO1, SAR1A, NR4A3, PUS7L, GNA13, POLR2F, MRPL20, SF3B1, SSB, FBP1, UPP1, MRPS22, SNRPC, CDK17, USP18, NAPSA, ZNF33A, ARL6IP1, PI4K2B, CCDC59, RAB27A, BCKDK, R3HDM4, RWDD4, APOL2, PPP1CC, LYZ, LGALS9, EIF4A2, MAP4K3, TES, APH1A, PLEKHB2, GET3, HSP90B1, SF3B5, NCOR1, NAA10, ATP5PO, PRRC2B, NSMCE2, RAP1B, EIF3L, BTN2A2, EPSTI1, TIMP1, ATXN2L, GLB1, MYL6, CIAO2A, RTN3, FLT3, PDIA3, PIP4K2A, RER1, PCMT1, CTLA4, QPCT, NR4A1, NMI, S100A6, EXOC6, SQSTM1, PPP1R35, SPPL2A, TAF9, MT2A, SYNGR2, PTPN2, SNU13, RPL23A, PARP12, PICALM, IFI6, RPS5, AP2B1, ZCCHC8, CSRP1, STK38, CACYBP, RPA2, ATXN7L3B, GSTK1, CD83, ACAP2, MIEN1, IRF1, SLC39A10, ZBED11, SEC13, JAKMIP2, ADAM8, MCFD2, EIF3M, GNB1, RAB10, SOCS1, ZBTB38, RUFY3, PWWP2A, DSTN, DNAJB1, ISCA2, TLN1, DNAJC2, EIF5B, GCC1, SPTAN1, EP300, PARP15, VPS35, RHOC, RPS7, DPYSL2, RAP1GDS1, ERBIN, ZFP36L2, SGK1, SAV1, MTMR10, HLA-F, HDAC2, INSIG1, ITGB7, SAMHD1, DAZAP2, LTA4H, NDUFB5, SSU72, HMOX1, GMIP, SUPT5H, ZNF277, DUSP1, TNFSF10, GLOD4, SRGAP2, UBE2J1, CANX, GLIPR2, H2AJ, TBC1D4, RPLP0, WBP4, GPR157, UCHL3, CD3D, POLR3H, PIN1, CYP4V2, ELAVL1, BRI3, CCDC126, CYTH1, TNFAIP3, AGRN, DDA1, RIN3, ESCO1, SYNCRIP, PTGER4, MXD1, TIMM10, ARL5B, TMEM123, MX2, SOS2, C8orf76, PYURF, ATP6V1G1, TSPAN33, PLGRKT, POMP, PET100, BAX, NSMAF, SMCHD1, KCNJ2, SIGLEC10, POGLUT3, ADGRE5, SLC25A32, CCNL1, ZNF366, SLC20A1, SPATS2L, CHURC1, SLC25A1, RNPEPL1, GBP1, APOC1, CCL2, MRPL23, CCL7, SRSF7, TRAPPC2L, IFIH1, PCNP, TBX19, UBE4A, MRPL51, SOCS3, SRI, PCK2, PSMC2, IKBKG, NDUFC2, PRDX6, ZNG1B, LSM2, SP140, APPL1, GK, RAB31, ATXN2, TAP2, TPM3, RAN, RNASEK, TENT5A, ARHGAP4, ANO6, PDE4DIP, USP12, VMO1, PABPN1, CD86, DDX17, SLC66A3, FBXO7, MAP1LC3B, DOCK5, SUPT20H, ATP5F1B, TXNIP, RASA4, TMUB2, DUSP4, CHMP4A, DAPK1, ARAP1, CD80, HSPD1, SLC25A5, EIF2AK2, CNBP, JUN, TMBIM4, USP10, SERPINB9, PLAAT4, IFIT2, NUP58, ATM, MACROH2A1, SPN, HEXA, CCNDBP1, MORC3, AAK1, BLOC1S4, C19orf53, SGPP1, COPS5, HYCC1, TGIF1, HLA-DQB1, HLA-DQA2, CCAR1, PIK3CB, TRMT61B, CCT5, TPR, SLC1A5, EXOSC9, CCM2, MAP3K8, GNB4, ATG13, RPL27, RPL35A, RP2, GPAA1, MRPL9, MYBL1, MELTF, IFRD1, CDK9, TRAPPC1, SAP30BP, ANXA4, ELOB, PHIP, COA8, PSMD7, BBX, CDK11A, ATP1A1, TPM4, HCST, BID, SSBP4, AKAP13, PTPN1, PHF14, NUB1, MSMO1, MYADM, EDEM1, RNF5, HNRNPF, NDUFA9, CD84, KCNK6, PLSCR1, CCL17, USP8, CPSF2, PANK2, ARHGAP5, MIER1, GOLGB1, CYLD, NBPF12, C1orf21, SND1, JAK2, CST3, CBFB, LRPPRC, RPL6, KIAA1191, TMBIM6, NINJ1, GNPTG, ADAP2, MT1X, CHMP4B, GNG5, S100A9, UQCRQ, NIFK, RNF166, PLPP1, MALT1, PNOC, ANP32E, HAUS2, MGST2, RPL13A, HGS, RAB6A, ZC3H13, CISD3, TGM2, VAC14, LGALS2, STAP1, ATP6V0C, COX7A2, UBE2D2, ITGA4, SLC31A2, IL4I1, RBM34, ERO1A, CERS6, BBLN, PLEK, CD1C, ATR, AHR, TRAPPC3, VRK2, CDC42, CD40, DUSP3, VAMP2, MOB1A, IFT25, LMNB1, SLC38A2, CFAP68, CCL4L2, CYTIP, CCSER1, TYROBP, TMEM87A, GATAD2B, UTF1, RILPL2, FBRS, RECQL, PFDN1, IFI35, IL1RN, MT-CO1, UBXN4, GRIPAP1, IFNGR1, ETV6, DESI1, NDUFA7, TRMT1, OASL, RPN1, HUWE1, CST7, CAMLG, RESF1, MNDA, MT-ATP8, PLEKHG2, SERF2, TOR3A, FAM110A, UNC119, CXCL10, PIM3, TXNDC17, ETFA, KPNA2, RARA, TBC1D8, PRKAG2, UBE2D3, OAS3, COX17, ANXA1, OSBPL9, TFRC, CD74, ATP13A1, SET, APOBR, HESX1, INHBA, RPS15, PNPT1, UCP2, TP53BP2, IRAK2, COXFA4, CFP, NCOA1, PGAM1, CNPY2, CWC25, PSMB9, SEC11C, AP2M1, TMED4, UBE2V1, LSP1, CCL3L1, PCBP2, ENY2, PHLDA3, POLB, MAP3K14, NBEAL2, GMPR, CRIPT, SYK, YTHDC2, BHLHE40, FOSB, PRKAR1A, TUFM, PPP4C, CXCL8, ATP5MJ, TIMM8B, PTMA, SNRPN, TIMELESS, ZFAND1, CES1, SYNRG, CTSC, JOSD2, DCTN3, HLA-DRB5, DHRS3, SP110, RMI2, FKBP1B, EFCAB14, SETD2, OTUB1, CLIC1, DDX3X, CTR9, TNFAIP8, RPS3, MBNL1, SCARF1, SMARCB1, SECISBP2L, TSC22D2, CRYBG1, UQCR11, ELMO1, SLC7A5, SRSF2, MKLN1, AREG, WDR41, LCP1, ATP5F1A, HPS5, SIN3A, CUL3, MACO1, XPNPEP1, GSTP1, MEF2C, RPS20, HSP90AA1, RAB34, RPS18, TBL1XR1, LYRM7, PHTF2, SPATA13, MTERF4, AFF4, HLA-DRA, BABAM1, LRRFIP2, RHEB, ABHD5, CDC42SE1, SLC24A4, RALY, BOLA2-SMG1P6, GTF2H1, CYB5R4, SLC25A45, IFI16, ESF1, ARMC10, G0S2, DCTN4, DDX23, CHMP1B, RPS16, NDUFA11, KCNAB2, C18orf32, MRC1, GRSF1, LYPLAL1, HMGN4, AGFG2, PLAC8, DAPP1, SLFN5, NR4A2, SDE2, RAB8B, TP53, GAPDH, HSD17B11, CCDC107, PALM2AKAP2, NRBF2, EXOSC1, RTF2, IQGAP2, CD81, HLA-C, PPP1CB, NOSIP, MAFF, CDC26, CSK, PLRG1, ZSWIM7, DOCK2, SERPINB6, ESD, PSMD8, SP100, TMSB4X, PLK3, RPS15A, NKTR, VMP1, ANP32B, TNRC6B, MT-CYB, GMPR2, SELL, PDPK1, LGALS1, IFI44L, NFE2L1, RPL10, RHOG, ACP5, GPATCH8, CSNK2A1, RPA3, PDCD6, ACTN4, MED13, ECPAS, WIPF1, LAG3, SIPA1L1, H2AC19, ANKIB1, APOL6, PPP1R18, RPS27, DYNC1I2, SH3BP1, NIBAN1, SMG1, MAML2, ESRRA, KRT10, EDF1, PLAA, RNASET2, RIGI, CHD2, IFIT1, VHL, MGST1, CMPK2, FCGRT, CFLAR, FBL, ATP5MC1, AP1S2, TAF3, RNF213, DNASE1L3, ARPC4, RSAD2, CYBA, CLEC2D, GADD45B, CCT4, REEP3, ZFAND2B, NRDC, RPS27A, ZNF791, PSMC6, CCL4, VPS4A, DOK2, PSMC3, TRAF4, ACTG1, TPI1, TFPT, MRPS35, IDO1, CARHSP1, GDI1, SERGEF, SPI1, CLNS1A, MRPL40, TRIP6, SLC29A3, GNPTAB, IFITM1, PRRC2C, ZNF688, ARHGAP31, SH3GLB1, TAMALIN, NFATC3, TMX2, STARD3NL, MX1, ZNF292, MAPK1IP1L, CETN3, CSRNP1, LSM12, WNK1, PHYKPL, LRRC40, RBBP6, ARF6, REL, MESD, NAA38, PPP4R3A, HERC5, IAH1, RASSF2, BATF3, NFAT5, MS4A4A, CAST, ATF3, RHOA, MRPS25, DNAJB6, IL15RA, NUCKS1, UBL3, RBCK1, RPL10A, NDUFA3, MAP4K5, STUB1, JAK3, LMAN1, COA4, CYYR1, SYNC, PTPRA, HERPUD1, N4BP2L2, PSMD6, CHORDC1, SLPI, RRAGC, PHF21A, CDCA4, CMTM7, NXT1, NAMPT, SERPINB1, ISG20, NRM, CIITA, NPM3, ARL6IP5, KIF2A, BLTP1, ADCY7, OPTN, RPAIN, TMEM50A, PKN2, STK17A, PNMA1, NDUFA10, DUSP5, PRELID1, KAT2B, CDC42SE2, HSPA8, BRD2, NDUFA8, CD1A, MARCO, KLHL6, PPA1, RPL38, NUBP1, ZYG11B, RNASE1, ARAP2
Column: pnas.2018587118.sd01.xlsx-cDC1_severe_vs_healthy-Unnamed_0

Paper: PMC8017719 (part 2 of 3)
